Paper: PMC12800728 (part 1 of 2)
Gene lists read by software from the paper's tables and supplementary files (Rummagene). Names were converted to human gene symbols, whatever the organism studied; row order is not kept.

Column: IMCB-104-7-s002.xlsx-Supplementary_table_5-Unnamed_13
Genes (1899): PDE12 MORN3 PCBP2 GEMIN2 HOXA4 CAPN2 IFRD1 OPN1SW SSU72 TBCD PBX4 RDH8 RRAGB OSR1 CGGBP1 RHBDD1 EPHA4 BLM NOP14 DIS3L INSR PNMA8A LRRC4C FAM107B ZNF217 CPT1A VPS45 CAPZB YWHAB ZNF280C TNS1 SP1 ZMYND8 MRPL33 SPATA31C1 VPS13B SUCLA2 BACH2 GTF2B MTERF4 SMCO4 NEK8 PIH1D1 YAE1 HBEGF GLDN VPS41 TLCD5 MID1 ZNF257 EML1 MYL12B ARX FASTKD2 KIF18B NFIA CHCHD3 HNRNPA3 BCL11B XBP1 CYP27A1 TRA2A ZWILCH DDX5 CYP26B1 CORO1B ANP32B TXNL4A RPLP0 DGKK MSI2 EIF4B TRIP6 FOXO1 RGMA BMP8A HSPH1 MRPL1 TUBA1C ZNF385D TMEM185A INPP4A YY1 HNRNPR ERCC6L ATF7IP CAMK1 ZNF75D XPOT HERPUD1 RBM39 DOCK3 BAG3 ACTR6 TIFA NUTF2P4 MTPAP CDK6 ZNF699 RBBP7 NCOA2 AXDND1 DIO1 NMRK1 PPP1CC GLRX IFT46 H3C6 NCKIPSD PBDC1 PLAT PISD EVA1C RPS24 DHRS7 HSDL2 OTX2 PCDH19 GTF2H2C ZNF23 BABAM1 STRN C12orf75 PDK1 SYN1 KAT5 FTCD PDZD4 PJA1 TYSND1 IL12RB1 ITPKA GSE1 BAZ1B RAD1 PNPLA6 MAGT1 USP36 ARF4 ST8SIA1 SCYL3 ITGAE LSM4 RPL37 TCEA1 ACTMAP SMNDC1 CCDC66 VDAC3 LETM2 UEVLD SLC34A1 OLIG2 DHX9 WDR59 ASXL1 GLA STXBP4 GNB4 HPCAL1 RNASET2 WEE1 SLC9A1 CCNF PSMB9 TNIP1 SGPP2 SLFN12 GDF6 LRG1 NONO SUPV3L1 IKBKG AEBP2 NAF1 RPS9 PTPRJ ST3GAL5 SMYD3 UTP14A MTMR8 PRKN LNPEP GOLGA3 PRKX RCCD1 NKX2-3 MARF1 SELENOT ZNF622 SMCHD1 BATF CRMP1 JAML SNRPB PDSS1 ANK1 BEND7 IPCEF1 SLITRK2 GDF11 RAD17 PINX1 GTF2H1 ENTR1 S1PR5 TFRC MDFIC PTCHD4 VRK1 SLC25A25 TACR3 RGS2 R3HCC1L ISM1 U2AF2 MFSD6L MCTP2 LMNB1 ZBTB33 NSF GSTK1 CLN6 SH3KBP1 TSPAN5 NLRP2 TRMT13 TIAM1 SLC25A46 PDE4DIP MCF2 GIGYF2 TSPAN7 NCK2 ATXN1 CSTF2 SHISA5 RPS15A HECA RAB39B XRCC2 BUB3 ACD TTF2 TSACC BHLHE40 NLRP3 MAGIX FHL3 SAMD12 DOP1A GPRIN3 TMEM156 HORMAD2 RPS29 NOP53 TSG101 SHF ARHGAP35 HIGD2B MAP3K7 MTHFD1 MNT CNNM4 TFAP2C RPLP1 RPL8 CIMIP2C ANKS6 SMG9 ISL1 CLASP2 CDC42SE2 NFIL3 TTC7A KCNJ5 SERINC5 HOXB7 SEPTIN6 TMEM45A ATP8B2 RIOK3 NEDD4L CD93 GRIN1 ENPP6 THAP10 ODF4 ZNF568 PUS1 TMEM165 GAPDH RHEB HLCS IGDCC3 EPHB3 FBXO31 PRAF2 DAB2IP ZNF831 NOP56 GALM TMTC1 EVC RARG PRCP TNC POU2F2 KIF5A TRMT2B TTC7B ATP11A CFAP53 C2orf92 VPS37B CCT7 RPS10-NUDT3 TRO PMM2 ANGPTL6 TSPAN6 REPS2 TMEM164 TMEM184B NMI IFITM1 TAF9B SHH NFIB RGS3 PHTF2 GATA3 CSTF1 ZNF341 ENOX2 NHLRC2 PPP1R2B RNF38 BTBD19 KCNAB3 SP6 BANP SF3B3 ARMC8 FYB1 MAP7D2 MAP4K1 ZNF845 ARHGAP10 SDF4 HOXD13 PPP2R2A SLC15A4 ZNF460 CCDC88A IL22 NAV2 P2RY10 SH2D1A PPP1R3D EOLA1 SMG1 MTNAP1 IPO5 ZNF469 GRB10 AUTS2 PLXNA3 GTF3C1 CFLAR C3 UBE2F FIS1 CYTH4 CD72 DHX15 ESPN PTOV1 OSTF1 RTN3 ZNRF1 LEF1 CHSY1 SC5D RBM10 ANGPTL5 RESF1 NCAPG2 AGFG1 RPSA PHYH EEF2 POLA1 MUC22 GAB2 DNAAF6 CD99L2 ZNF326 CLCN4 DNM3 CPVL SERINC2 ZNF449 NTF3 SPTBN1 TWF1 B3GALT2 ANKRD13A MTM1 HDAC6 PRPF40A PPP1R3F ZXDC CPA5 NDUFV2 JMY ZNF41 IGFBP3 PRMT3 IFNGR1 RILPL2 LAGE3 ANKRD55 TMPRSS6 MCM3 ATP6V1C2 EEF1A1 CHIC1 KLHL5 TLE1 JPT1 TTYH3 TUBB FOXN3 RAP1GAP2 PHF19 ATRNL1 MMP25 CDH2 ELF4 USP1 AHNAK ABTB2 HOXD9 GCN1 INTS6L HNRNPM SET LAMP2 TXN RUNX3 SH2D2A ZC3H18 OGG1 GINM1 NRK ZNF292 GRIPAP1 RBM15B NDC80 WARS1 TOPBP1 SH3BGRL3 RPS8 MED12 EDA2R SLA RPS21 ACOT7 RALGAPB PDHA1 CROCC2 CYTH1 TRAPPC10 HSPD1 THAP6 CSE1L PLCB1 FYN PTGES3 OCRL ATG4C CPSF6 CACNA2D3 CLEC2D CTSB CDH22 RPL12 CCSAP ZMYM6 TCP11L1 SNRPD1 ACTR2 BICDL1 RANGAP1 SRSF5 FAM43A ARHGEF10 YJU2B FHOD1 EML4 PIEZO1 ZNF410 IQCB1 SLC17A3 CDC6 INCENP SSUH2 ZNF273 SKA2 XRN1 SLC20A2 AMMECR1 RNF113A THAP2 RPL27 SNRNP35 ITPR3 PRMT2 AMZ2 NPAS3 CHD3 USP10 CXorf58 SNRNP40 PPP1R2C FASTKD1 RPL24 PPM1M LMAN2 NR2E1 PDE9A HSD17B12 ABHD17B CAMK2N1 COX7B C8orf90 MAP3K7CL HS6ST2 CPPED1 TMC6 CLDN16 NT5DC2 ZNF638 UCK2 PIP4K2B UBE2S COG8 CD109 BRWD3 SCML4 PRR36 KLRG1 PQBP1 MYOM3 STK10 LIG1 SERPINB1 GOLM1 FOXK1 KLK15 CCDC22 SLC35D2 RPL5 UBE2E3 SRBD1 CCL20 SLC12A4 RRP7A MAN2A2 ITGBL1 COA1 UBE2D2 SAT1 CDC14A USP16 ANKRD36B MAGEE1 POM121C VDAC2 NINJ2 MGAT4A MICAL3 MCM6 PSPC1 DIDO1 NOTCH3 RACK1 SNRPA RAPH1 MON1A AP1G1 RPN1 CDKL4 POLR1E SNTG2 RBM47 EPC1 RMDN3 SLC25A14 UST CHORDC1 VAMP1 TMEM163 MCM5 VPS26C MTURN PCDHA9 BAZ2A MB ARHGAP36 MYO5A SYNE1 LEPR RPL34 FRY MCAM MAPK3 IGHMBP2 DNAJA2 STX18 MRPS27 NUDT11 FAAP20 CCNL1 LAS1L TMEM120B HSP90AA1 SUPT6H IGSF10 EI24 PER2 NCDN XK PTPRU MEGF6 SMIM10L2A C3orf52 SOX18 TRAF5 ARHGEF18 GRN CACNA1C NOCT ANTXRL PELI2 PRRG1 DNMT3L ZAP70 TECPR1 KCNQ1 RHOG GRAMD4 SUV39H1 ZDHHC11 NLRC5 HNRNPC CTNND1 TRAF3IP2 KREMEN1 WAS NAALADL1 ATP5F1B CRLF2 ZDHHC24 GRPEL2 PRKAG2 TAFA2 VPS4B CDC42 CFAP92 FBXO10 ZNF318 DKC1 BMAL1 KIAA0319L POFUT1 PHB2 KLF11 PASD1 ZNF484 CDC42BPB RPL13 RANBP9 PRC1 USP4 PCSK1N PRKDC TATDN2 GRSF1 RDM1 SLC9A7 UXS1 RFC1 RIOK1 RPL30 ALDH3A2 SUGT1 ALG8 KCNA6 CST6 ARVCF FXR2 UBA2 CEP170 FAM133B VMA21 RAB5IF GDF10 DDX21 LARP1B ZC3H8 DYRK1A PSMG3 SMN2 PIMREG PGRMC1 GALC TCF20 CANT1 ZNF770 DYNLT3 ZCCHC8 PMVK USP7 EGLN3 AHI1 ERN1 YWHAH FGF13 FOXN2 APLN SF3A2 TOGARAM1 PTAFR SEMA4B PSTPIP1 FASN FBXO4 RALGDS FHL1 GNB1 PIN4 ANAPC5 RARRES2 SPTB HSPBP1 GPRASP3 EBP RBPMS POM121L2 PROK2 NF1 KLHL25 POTEB FAM53C INSYN2A ATL1 SULT2A1 TARS3 RPL19 ID3 PHF6 TENT4A ZNF639 MORF4L1 RPS5 DCAF10 DLG4 RBL2 JTB FRMD4B TBC1D2B APBB1IP ARHGEF2 INPP4B DUSP9 SRSF1 ABCC1 GPR35 CRYBG1 ICOS RHOT2 XIAP OGDH PRR23D2 PYHIN1 MPP2 GABRQ NUDT10 HMHB1 VCPIP1 FAM174B HERC1 ESYT1 RNPS1 NET1 SERPINE2 POLG2 EEF1G PPA2 SMC3 TRAF1 THOC2 UNC13A SMIM10L2B TRPC3 TTBK1 ZNF17 FEM1C MGA EVI5L PABPC4 ROBO3 MMACHC UBA1 SLITRK4 KIF13A JADE3 TMEM70 FBXO21 NDUFAF4 ZC3H12D SULT2B1 JCAD NYX ZFX GLG1 NR0B1 POMC C1QL4 PBX3 FKBP8 CDC16 NKRF SLC37A4 NR4A3 RPGRIP1L LRR1 KANK1 GOLGA8A MAP7D3 TAF1D TCP1 EXD3 DOCK5 CEP43 SLC66A3 HNRNPUL2 ZNF174 ZFPM1 PRKCH ONECUT3 SLC27A2 FAM3A OCIAD1 INAVA ARPP21 HSPE1 RINT1 TNFRSF4 POLR2A DCAF12L1 TBKBP1 PPIAL4H TSNAX RSRC2 FAM50B HMGB3 EIF4A2 PRDM13 SPRY1 AGFG2 MORC4 BRCC3 ZNF827 ZFAND1 LANCL3 KLHL15 RAPGEF1 FGF16 MCMBP RRP12 TTC27 UBALD2 CCAR2 NUMB MED12L UPP1 GNG2 INPP5B CTSC PRPF38B WDR75 RUNX2 BCLAF1 MACF1 BORCS5 RPS4X RELB HELZ IL21 DCP1B DLX1 GPR32 DUSP16 ARSJ ATIC RORC RPL9 SYPL2 WIPF1 ITGAL GSTP1 SPMIP3 MICU3 PSMA3 PIM1 STK32C LRIG1 HLF SH2B2 RADX B3GALNT2 ELP3 MTAP PLIN2 SHISAL2A H3C11 NDUFAF1 POGLUT1 GALNT9 GPR101 IGBP1 TMEM97 PCDHGA9 FGD4 MECP2 CAMSAP1 BHLHE23 ZNF207 ADSL STT3B GPR137 MFHAS1 MAGEH1 LDOC1 ECI1 ELK3 NEDD9 CHD9 EHD1 ANKRD11 EIF3L LGALS3 VCF2 AOAH TMEM72 GNL3L SLC2A1 FZD2 VCP CYP51A1 SNX9 ZPR1 PDE4A ZMIZ2 SDHA HES5 PRKCB S1PR1 USP27X CTLA4 ZNF704 ACCS PTPN13 ARIH2 WNT10A UBE2N CPSF2 RAB11FIP1 RANBP3 SFXN5 GIMAP7 HAUS7 BRD1 SPACA5 NKX6-2 SLC25A53 PSMB2 OGA TCF19 KRABD4 RNF19A CLDN3 STRAP RPS18 ADARB2 DCLK3 HM13 ZBTB38 ASPH RGCC SRM NKAP TPGS2 SMARCE1 HIVEP2 RAB26 SFMBT1 RAP2C ABHD17A EXOSC6 GRIA3 BCL9L MPI RPS27A VKORC1L1 CIAO1 METTL8 CGAS AMBRA1 ZXDA KRABD3 CCNQ YWHAG MTRR SLC3A2 MCF2L2 ANO6 CYP27C1 RPL10 CCR6 SNRNP70 EBF1 RPL37A MAP3K8 DIP2C YAF2 MAP3K4 RTL8A VOPP1 NFKBID PRKACB NIPSNAP3B GIN1 FAM43B NOP58 AIFM2 CASP10 NOP16 MAP1LC3A CCP110 SERBP1 IL13RA1 ITPR2 RORA BTN2A2 STIMATE GIT2 SIRPA FUT7 APEX2 OSBPL7 CSTF2T TRAF3IP3 PPDPF YIPF1 GGT1 MSL3 WNK1 RPS6KA6 SHROOM4 E2F4 LCOR SQLE HSD17B10 SOCS7 MKRN1 HCRTR1 GRK6 ZFYVE9 FLVCR1 CNTROB EN1 INHBB SPIN2B RPL26 PET117 RBM17 TBCA MTA3 RLIG1 DPP6 MRFAP1L1 GCNT2 ATP6AP2 IFT88 TPK1 PHF21A GPC4 AGMAT ATRX C10orf143 MTO1 PGK1 EREG GNAS MAEA FMR1 METTL2B DCDC2C CD38 MAD1L1 SLC1A3 FOXC1 EXOC2 CHD2 CELSR1 TRERF1 KCNA1 ISY1 CELSR3 APPBP2 FOXI2 GFI1 DUSP4 SPOCK2 PRNP CUX1 AK4 PYROXD2 ZBTB46 FAS KLHL35 TPST2 MED11 FAM50A MED10 MYORG S1PR3 PLA2G1B HNRNPF UBE2G1 TSNARE1 SMAD3 PRCD ZFP36L1 PSMD10 LYPLA1 RNF115 MSN MBP TMA16 MED14 PRR18 RPL18 NDRG3 SLC38A12 ME2 SNRPA1 TMEM200C CALCB ARHGAP25 ZMYM3 SCML2 ICMT SUB1 TBL1XR1 CDK13 B4GALNT4 CCZ1 CD28 OTULIN PRICKLE3 TMX2 BCORL1 P3H2 GBP4 RSRP1 RPL39 TNFSF12 ACSL6 PFKP TMLHE SPATA2L MISP3 PCDHA11 VBP1 DAND5 PRSS3 TNFRSF25 SCML1 ITGB1 MPRIP MATR3 NDRG2 IGF2BP2 CBR4 ADHFE1 TRIM59 DHRS11 RCHY1 POLR1F DRD4 AGPAT3 AP3D1 EGR3 ZC4H2 ANKRD26 CDK16 MTX2 BCOR CYFIP1 AXIN2 SPO11 PDCD2 ADAP1 PTBP1 MAGEE2 NOLC1 MAD2L1 SACK1H RPL18A KRTAP5-1 NHSL2 TAF1 SLC38A5 KHK RAE1 TMEM69 RCN3 STIM2 RIOK2 TACC3 TSLIG1 GPC3 TSPYL2 LRRC75A SLC9A6 CDS2 TRIM58 ZNF407 DAP3 APOL3 SLC7A1 KALRN SLC35F6 H3C12 QTGAL C2CD4D CENPI FSIP1 KCNH3 VEGFA SEC61A1 DLGAP4 MIOS GPR132 YWHAE BCAP31 H4C16 RBMX2 NUP160 SNRNP200 HLX CLINT1 KDM1B NUDT21 SRSF7 JAKMIP3 PCDHA7 FHIP2A ACTN3 HDGFL2 SETD6 SLC17A5 WDR43 KDM6A RPS6KA2 CCDC142 TMEM167A HMGN5 NAP1L2 VPS29 TMEM45B SERPINB9 PDS5A PDCD5 HNRNPLL SNAPC5 CASC3 KXD1 EED UBAC2 SFXN2 CD302 RAD51B ZNF461 PVALB C6orf62 LMF1 QSOX2 PLA2G6 LAT2 CCDC8 CISD2 PDE4B TRIM69 COG4 AXIN1 KCMF1 GPIHBP1 KDM4A BATF2 HOXB3 HNRNPUL1 IL18R1 NECTIN2 KCNQ2 MEDAG PIP4K2A IKZF5 TLK1 SFRP2 GSPT2 SYT7 FRAT2 B3GNT9 PPP1R8 CTDP1 ECHDC2 NOS1AP AMD1 PKP3 CCND3 DNPH1 SBNO2 ADD3 SPMAP2 GPNMB NSDHL CD58 BLTP2 MTMR1 CELF1 TRIM41 NPM2 SLC23A2 SEMA5B ZNF333 MAF HTATSF1 NDUFA11 KIAA1671 C4orf33 EMID1 GLYATL1 CREG2 LDLRAD4 ARHGAP45 DENND2B KDM2B CDC42EP3 RPL22L1 SUMO4 CA13 PAX5 CBLB WDR82 ANO4 MED4 ZC3H12A DPYSL3 MYO5C FAM78A ANXA2R ING3 HDAC3 STAG2 FOSB GPI RADIL SIK3 ABLIM2 TNFRSF1B SLC38A10 C11orf24 PABIR3 ZC2HC1A HOOK2 IL9R AFMID DUT ZCCHC12 SHE SLC27A3 MALT1 SCT PCDHGC4 SNRPG TRAF3 KCNE3 MAMLD1 ZBTB32 LONRF3 TMEM229A ZBTB37 BTF3 VPS33A IL23R CCT5 YIPF6 WNK3 PARVA ZDHHC15 SPTY2D1 PRDM4 PTGFR LRRN3 CALM2 CXCL11 CHST7 HIVEP3 IL1RAPL2 CSRP1 OSBPL2 PKN3 CTSL F13A1 HIF1A DES PRDM2 SIL1 SLC35A2 PTCHD1 RBPMS2 FOLH1 TECR NABP1 IL4I1 PPEF1 ACO1 TAF7 MPZL1 MRPL16 KARS1 NCBP2L TMSB4X ECE1 CD84 USH1G PRSS36 GATAD2A ZNF185 MPLKIP HMGN1 STK26 TFDP2 STARD7 ARF6 KBTBD8 TTC39C CACNA1F CUL4A ID2 TNFSF10 ARID3C NTRK1 CAMK2D FBXO34 ACOT9 ZDHHC9 UPF3B GPRASP1 RPL6 BCL2 LCP2 RGS18 FRMPD3 PAK3 CDC25B WDR53 PIANP PLS1 GAA PLEKHG4B CELF2 NHS PSCA TIMM17B FASLG CUL9 TCEAL4 CXCR3 UBA52 ST6GALNAC4 ACSL4 CERK IL2RB CCM2 FANCI VPS28 APOOL MTSS1 SELENOM HMGCL MOSPD2 ICE1 NDUFA1 ORAI2 EIF3B RAB3B SPTAN1 ADGRB1 NFATC1 RNF220 LPIN2 NSG1 ZSWIM5 PLAGL1 IPO8 GABARAP PRPF8 RTKN SKA1 MZB1 FNBP1 CREB3L2 TFB1M C1GALT1C1 URI1 XG CCDC180 RPL11 EBF3 ZMAT1 EIF3H DHFR SRRT NKAIN2 DACH2 A4GALT ZNF718 FAM161A TIGIT SMAP2 SMIM3 CELF4 LGMN EEF1AKMT1 TBC1D24 OPRD1 VANGL2 WRAP53 AGR2 EDA SLC43A1 RPS3 TRIM52 TM2D3 FTH1 TCERG1 ARID5B PITX3 MPV17L2 TAFAZZIN ZNF644 CTSH RREB1 MOSPD1 SLC27A6 LRRC27 NADK NPAS2 GHRHR JADE2 B3GNT8 RPS6KA3 SLC38A9 KCNN3 ACOT11 PRDX4 FHIT PLTP ST7L MYO18A C1orf216 GPC1 PARD6G SYCP2L FLAD1 ARL5A KHDRBS3 RANBP1 DARS1 ELL WDR86 GK PSMD9 DLG3 COL5A3 PHACTR2 PRELID2 GIPC2 ZNF398 ZBTB17 CDCA4 RP1L1 ARHGAP15 AP1M1 PDIA6 ZSCAN12 MAOA TLCD1 SLC25A36 SSBP3 CUL4B CCDC141 GPX7 TRIM35 FUBP1 PTPN18 CHD7 RPS16 SLC19A1 BORA SNX11 ZNF616 LIMS1 DNMT1 NBPF11 BMS1 RTL8B SCO1 MTIF3 GPR50 ARL3 INPP5A BHLHE41 RAB35 SPDL1 IFITM3 EZH2 HERPUD2 PFKFB3 ABCD1 WNT5B BLOC1S5 RPL41 SP8 RLIM SUPT4H1 MS4A15 MRTO4 ATP2A2 TCEANC PREX2 SEC14L1 GART FRMD1 GNAQ HYOU1 MIER1 TSKS EML3 LHX2 APOB CPEB3 MEX3A ZBTB7B RBM27 RPTOR STAM SH2B3 CHIT1 EFNB1 ADRA2C GTPBP4 RBMXL1 ARHGEF10L SCAMP5 SYP C11orf97 SATB1 ZCCHC18 TNF PLXNC1 FUNDC2 NUP210 PYY LRCH3 IFNAR2-IL10RB ZNF275 ZDHHC11B SMIM13 YBX1 BZW1 CSNK1E HIP1R ATF7 DPM2 RAN ACY3 FAM199X PDZD11 MCTS1 PHKA1 TXLNA RNFT2 TNS3 SCARB1 SLC22A15 MBNL1 SIKE1 MYCL CD2 GLCCI1 DRG2 MSC ITGA4 BLOC1S4 PAIP2B DLGAP2 WDR45 RPL35A SEMA7A KLF12 TRIM16 LAIR1 TRAP1 SLC43A3 AKAP13 CXCR5 PA2G4 TMEM255A PARP10 HSD17B11 INSM1 CDK8 FTSJ1 P2RY11 L3MBTL1 SLC75A1 NPM1 PDZD2 ORC1 SLC7A10 TNFAIP8 UBE2Q1 NOVA2 AR CHST1 KCNK4 PICALM COX17 ZDHHC1 PPIE FBXL16 HUWE1 MAP3K15 KLF6 SKI STK24 G3BP2 KDF1 ZNF696 ANAPC2 DOCK11 SLC40A1 TBC1D22A DNAJB14 GLB1 PTF1A TEF KPNA3 ATP10D PTCH1 ELN PLEKHF1 UXT TSR2 CACHD1 TMSB15A LAT CRK MTCP1 RABGGTB PDGFB SPACA6 HAPSTR2 NDFIP2 PDK3 KLRB1 PITPNA RP2 AHCTF1 SLC16A11 SLC35B2 MAGED2 PTPN6 CRKL RGS14 SMG8 MYOM2 KHDC4 NTSR1 REEP5 GALNT6 BCL6B RBM3 AZIN1 MRPL36 GRK1 CACFD1 TAB3 PRPS1 KLHL20 ZBTB24 ATP1A1 C1QBP MPP1 MRTFA PDXP NEK9 RINL FNIP1 MAML1 ZDHHC23 SHANK2 ANKRD12 FANCC ERICH1 ARRDC2 EMD IL4 CKMT2 AGO3 MTMR9 LETMD1 GLRX3 ZBTB35 ASAP1 IRS4 TLK2 FADS2 FARSB CASD1 MAML2 NFATC2 SLC16A2 SSBP4 PGAP1 ZXDB AAK1 VMP1 PKIA OTUD5 KLHL34 PRPS2 MYO1E STXBP6 UBE2A SMS PI4K2B SLAMF7 TDRD5 ELK1 ANOS1 FBXO32 CNBP CENPVL3 ARHGEF9 GPR19 TMEM116 PAX9 RHOH HERC6 GMNN LRP5 PRDM16 CETN2 NACC2 VASH2 XKRX PHF8 TCEA2 FABP5 TOR4A TRRAP GNA14 WDR13 NGRN ANO2 PKD2L2 CIMAP1D ZNF880 RAB33A LY6H

Column: IMCB-104-7-s002.xlsx-Supplementary_table_5-Unnamed_14
Genes (1900): EEF1G CSRP1 RNASET2 RAB35 SLC38A5 ZNF185 SPATA13 EDA CFAP92 BAZ1B FOXI2 ARSJ PASD1 ABTB2 RUNX3 TLK2 ANK1 TNFSF10 IL1RAPL2 ZBTB38 ELK1 ITGBL1 TMEM45B LIG1 CCND3 FZD2 TRIM16 CASP10 CSTF2T DIP2C GABARAP MAD2L1 MCF2 FUBP1 FAM53C SLC75A1 RPS27A DUSP16 IFNGR1 SLC25A46 TAB3 FASN AZIN1 GSTP1 RSRP1 STXBP6 LETM2 ZCCHC18 JAML ZPR1 MAPK3 GDF6 ATF7IP MAGED2 NOCT HNRNPUL1 PGAP1 ZNF704 LRRC4C SELENOT SNRPD1 CXCL11 RHBDD1 USP4 AMMECR1 PRPF8 PRMT2 MARF1 FBXO32 MS4A15 PITX3 ZNF275 ZNF827 ADSL DACH2 NBPF11 SYCP2L PYHIN1 TIFA RAD17 ARL5A BCL6B ZMYM6 TRIM69 ORC1 GRIA3 RBM27 KLRG1 RPS9 SSU72 JCAD MEX3A DUT COX17 SMCHD1 CHIC1 VPS45 SET YIPF6 GDF10 RNF220 GPRASP3 GTF3C1 CSNK1E RGS2 ZC3H12D KIF5A GRAMD4 CCZ1 NYX UST PITPNA INSM1 ANP32B LAMP2 MCTS1 DKC1 PLIN2 KDM1B SERBP1 YWHAH PSMG3 POLR1E SLC22A15 MAD1L1 RORC C11orf24 TFRC GNG2 IKZF5 SLC20A2 SRM SHH NUDT11 TMEM165 ANKRD11 CCNQ YY1 FASTKD2 WDR45 BABAM1 SLC19A1 RRP12 ZNF460 CYP27A1 FSIP1 ATP5F1B IGDCC3 TSPAN6 C3orf52 RBMX2 PPP1R2C MCMBP DNPH1 EVA1C FAS LCP2 C10orf143 SLC25A36 CREG2 AGO3 MAEA GRK1 GALNT9 SLC25A25 BORA PMVK HOXD13 KPNA3 ZNF718 MYCL CPPED1 KCNJ5 TCP11L1 EIF3L HLF LCOR IKBKG TRIM41 PROK2 CSTF2 TSNAX IL23R ERCC6L HDGFL2 INSR GPR132 SYN1 SNRPB IFRD1 SYP CTSB RARRES2 RGS18 SEMA5B ANO4 AOAH IFT88 PRDM4 RPL11 PHB2 TRPC3 NDRG3 ZFYVE9 PARP10 SNRNP35 TEF TBC1D24 TBCA HELZ RTL8A SLFN12 NPAS2 EEF1A1 GABRQ CPA5 FRY NFATC1 IL12RB1 NAALADL1 AKAP13 SMS NF1 COG8 RAB5IF PSCA FGF13 SCML4 FAM78A GRSF1 TECR SLC34A1 MRPL36 CCAR2 DPM2 PSTPIP1 TRA2A HAUS7 CDC42 EBF3 NCK2 CDC25B PPP1R3D PBDC1 NHSL2 PIP4K2B ACCS TRAF1 ADHFE1 RINL SHANK2 CALM2 KCNE3 HORMAD2 PQBP1 SHROOM4 DOCK3 JPT1 ANAPC2 CCM2 APEX2 PFKFB3 BCORL1 LEF1 WRAP53 RAB11FIP1 RAP2C GLRX3 PTF1A TRIM52 APLN UBA52 GNAS TBL1XR1 GLYATL1 PTCH1 WDR43 EXOSC6 UBE2G1 EED TMSB15A MTM1 SLA IPO5 CCP110 FNIP1 SDHA NSG1 KANK1 XG GOLGA8A MAP3K7 EPHA4 RAN PYROXD2 EPC1 ABHD17A GCN1 ZNF257 POFUT1 HPCAL1 DDX21 ZNRF1 FHIP2A G3BP2 ZNF292 ABHD17B NDUFA11 TRIM59 AXDND1 NONO WDR59 PRR36 TRAF3IP2 DIDO1 RPL18A MON1A ATP6V1C2 GRB10 DYNLT3 TIMM17B PI4K2B MBP LDOC1 SOX18 HOXB7 GTF2H2C ATP11A CD84 HOOK2 ASXL1 SLC15A4 GBP4 CD58 LIMS1 FEM1C CCR6 IFT46 ANKS6 FANCC ZFPM1 TATDN2 LGMN CYTH4 RPS29 DRD4 SYNE1 EIF3H SUMO4 MATR3 SCAMP5 UBE2A IRS4 KLHL34 ICOS HOXB3 PRKACB SERPINE2 SKA2 KCNAB3 SLC17A3 IFITM1 CACNA1F OCRL TCF20 MCM5 ZCCHC8 NEDD4L BHLHE23 NKX6-2 FMR1 RPL19 MYO18A MYOM3 MAP3K4 ZBTB32 BZW1 STAG2 IGFBP3 TRMT13 SAT1 TMLHE SH3KBP1 SMCO4 ARHGAP10 CTNND1 CFAP53 RPGRIP1L PDS5A POU2F2 ADD3 NOTCH3 IGBP1 SMAP2 PYY AHI1 LETMD1 LONRF3 TNF ARHGAP45 EML4 SLC38A12 FADS2 BICDL1 APBB1IP CDC42BPB MAGIX RPL6 SPIN2B HERC6 NEK8 PPP2R2A TFB1M PIANP TAF1 GATAD2A CELF1 ECHDC2 SPOCK2 VPS37B DLG4 PIEZO1 SPACA6 GART PSMA3 TMEM72 HOXA4 HSPD1 TMEM120B CACFD1 YWHAB A4GALT RPS8 WIPF1 LRP5 TMSB4X ABCC1 CTSH ARPP21 STXBP4 CGGBP1 DNAJB14 SH2B2 BCOR ICE1 CUL4B PHF8 FAM50B EFNB1 PCDHGC4 SH2D1A PTGES3 CELF2 BRD1 RCCD1 TRRAP COG4 DOCK5 GSPT2 ATL1 BATF2 DAND5 CUX1 TTC7B ANKRD26 TPK1 DHX9 GLA NDUFV2 TSR2 GALM NEDD9 HIVEP2 B3GNT8 ELK3 NCKIPSD PDZD4 SPRY1 EML1 KRABD4 CDC14A APOB SLC66A3 RP2 AXIN1 ARHGEF2 GHRHR CIMAP1D SCT TBKBP1 ARHGEF10L NLRP3 MPI NLRP2 C2orf92 CD302 RANBP1 PRRC2B ISL1 ZNF341 TXN ELL MYO5C CYP26B1 MAP7D2 OGG1 MRPL16 ANKRD36B TBCD ARIH2 ECE1 SATB1 VRK1 CELSR3 VPS33A HSD17B11 ABCD1 TCF19 GNB1 UEVLD TRAF3 HTATSF1 POLA1 CCDC66 SLC16A2 ATRX SCARB1 TMEM255A WNT5B SEC14L1 IGHMBP2 UPF3B RPS6KA2 ALDH3A2 ZSWIM5 PCSK1N ORAI2 PFKP POM121L2 XPOT ATP1A1 PA2G4 TCEA1 ARHGAP35 PRKDC SUV39H1 ITGB1 ANAPC5 LRR1 TSPAN5 PET117 MAP7D3 INTS6L GIT2 GTPBP4 MMACHC RPL24 MAP3K15 FRMPD3 SEMA4B PTPRU GPR35 RPL37A PDHA1 UBA1 TCP1 ZNF398 NDUFAF4 CALCB ARHGAP15 PKD2L2 SIL1 H3C6 DLGAP2 EREG B3GNT9 LRRN3 ATP6AP2 PDE4DIP GEMIN2 PRAF2 PRMT3 VCP TCEA2 BUB3 KLHL15 ZNF280C KREMEN1 LMAN2 CCDC180 ARF4 HDAC3 TACR3 SRSF1 ZNF622 SLC3A2 PICALM GATA3 PARD6G NCAPG2 PHF6 ZMYM3 FTSJ1 MISP3 GIGYF2 SPATA31C1 EIF4A2 BEND7 KHDRBS3 IL21 CAMK2N1 SLAMF7 TRAP1 EI24 TXLNA CLCN4 ARRDC2 MORN3 OSR1 CTDP1 GOLM1 FBXO10 TLCD1 FOXN3 SMG1 GRK6 MAML1 NAF1 MAGEH1 HERC1 ZMIZ2 MOSPD1 RBM15B ZNF699 RANBP3 ME2 MTIF3 PLTP BTBD19 NCBP2L GPC1 MTNAP1 PDZD11 EIF3B PLXNA3 ATRNL1 ELN MZB1 ZNF638 ACD CHD2 MORC4 FARSB MFHAS1 SSBP3 CNBP CRKL TCEAL4 SLC35F6 FTH1 MIER1 NOP58 FRMD4B ZFP36L1 CYFIP1 TRIM58 RARG CTSC PTOV1 KRTAP5-1 PLS1 GTF2H1 MED14 MECP2 RPL34 MAMLD1 RTL8B MTMR1 ZNF845 RPS6KA6 POMC TRIP6 CELSR1 MPLKIP RPL22L1 EBF1 ZFAND1 ZC3H8 URI1 SEMA7A DUSP9 RPS16 SMNDC1 CANT1 FRAT2 EZH2 VMA21 AP1G1 DHFR QTGAL CUL9 SMIM10L2B PARVA GPR137 RPL26 PIP4K2A FTCD L3MBTL1 PBX3 PLXNC1 MRPL1 TSACC RPLP1 P2RY10 GMNN ATP10D TNC CXCR5 RESF1 SLC27A2 HLX CHST1 RAPGEF1 TMEM167A JADE3 SMC3 CRK NIPSNAP3B RPL8 THAP2 EDA2R TCEAL6 SPATA2L TTC39C TAF7 WEE1 PIMREG SLITRK4 PLA2G6 PTPN18 XRN1 ADGRB1 RLIG1 RAD1 TLE1 RAP1GAP2 RREB1 SGPP2 UBE2F S1PR1 LRIG1 KDF1 NOP53 NOS1AP PRSS3 PVALB CIMIP2C GAB2 DUSP4 TMEM116 ACTN3 OGDH SRSF7 GNAQ PMM2 ZDHHC11B GPR101 GIPC2 TSPAN7 VMP1 NET1 LAT ZDHHC23 DCDC2C PHACTR2 KCNH3 ZNF217 GNL3L NPAS3 SIRPA NACC2 CACHD1 CDH2 TOGARAM1 GIMAP7 IL13RA1 AEBP2 PIH1D1 ANKRD12 IL4I1 KLHL35 LRRC27 SERINC2 NADK HIVEP3 JAKMIP3 AUTS2 ARX NDUFAF1 IL2RB HSD17B10 HMGN5 NKX2-3 USP16 CXCR3 C1GALT1C1 DIO1 GPR19 ZNF696 ACSL4 TACC3 FHIT SMIM3 GFI1 RPS3 RORA AGFG1 PKP3 ST7L KIF13A PTCHD4 CDC42EP3 ZNF568 RPLP0 MCM6 DNAJA2 UBE2S HSPBP1 SMAD3 ZBTB17 LAIR1 KIF18B SERINC5 ZNF616 RP1L1 FASLG TMTC1 CCSAP RPL10 E2F4 POGLUT1 AGFG2 KBTBD8 NEK9 FAM43A MRPL33 FYB1 GCNT2 PRELID2 USP10 CYP51A1 MYORG WDR13 YWHAG RACK1 CEP43 RILPL2 RADIL BANP DOP1A BATF CCDC142 TSPYL2 TMEM184B FOXN2 XIAP SFRP2 PCDHA7 TTC7A ACTR6 HNRNPR CYTH1 SF3B3 EMID1 PPM1M NUP210 HMHB1 SNX11 ZDHHC11 NUDT10 ZXDC GLB1 PRNP AP1M1 SLC12A4 KCNA6 RHOG LRG1 TMEM69 TRERF1 MED10 USP7 CHST7 SLC9A1 ZNF207 SKI CELF4 ACY3 ELF4 BRWD3 DPP6 PTCHD1 HUWE1 CAPZB PANO1 SKA1 CDK6 SLC16A11 ECI1 EML3 MGAT4A MAGEE1 NT5DC2 KDM4A TMPRSS6 CACNA2D3 SMARCE1 RHOT2 HMGN1 FHL1 TPGS2 MRTO4 NFKBID MCM3 IGF2BP2 CAPN2 TWF1 SLC2A1 SPTY2D1 FUT7 PSMB2 ARHGAP25 AGR2 RIOK2 MED12 FAAP20 ZDHHC9 TRO FHL3 FANCI SERPINB9 RTN3 MCTP2 ADRA2C RADX OPRD1 MDFIC SNRNP40 HERPUD1 CENPVL3 P3H2 MGA MKRN1 BCL2 RELB NHLRC2 MTHFD1 OTULIN FAM161A B3GALNT2 TRAF5 ZNF333 TRAF3IP3 ITGA4 CAMK2D STK24 SH2B3 ATP2A2 INPP5A UXS1 STIMATE JMY FGF16 ST6GALNAC4 EIF4B PTPN13 CLN6 ID3 HS6ST2 AHNAK TTC27 PPA2 VDAC2 RBM10 RPL9 DRG2 C4orf33 IPO8 RPS10-NUDT3 ARID5B PAK3 MTMR9 METTL2B MAP3K7CL SLC7A1 AGMAT GAPDH C2CD4D KIAA0319L RBM3 GSE1 PSPC1 SQLE PBX4 SIKE1 PER2 ESPN GPRIN3 CLASP2 TPST2 RAB33A PHF21A BHLHE41 FAM43B FYN NOP14 SCO1 SNRPA SLC9A6 USH1G MSI2 SLC25A53 CCDC141 ZNF639 SPDL1 SDF4 SPACA5 SYT7 SF3A2 ZNF326 TRMT2B NR2E1 SFXN5 UPP1 MAP4K1 VAMP1 ACOT7 WAS GPC3 GRPEL2 GINM1 MAP3K8 WDR53 NUP160 THAP6 ROBO3 RNF19A TBC1D2B LY6H CD2 CLINT1 NFIB MTX2 ANOS1 EEF2 PPP1CC SCML2 MTERF4 FXR2 CTSL CPSF6 LAS1L THOC2 IGSF10 AMBRA1 TBCE PRRG1 ZWILCH KLF11 SLC17A5 MPV17L2 DHX15 TRIM35 BCL9L BACH2 SLC38A10 PNPLA6 KCNN3 APOL3 CCDC22 DYRK1A TMEM185A ZNF174 LHX2 RDM1 MTO1 DNMT3L PGRMC1 CRLF2 CHD3 CLDN3 ITGAL MAP1LC3A SAMD12 SPTB NKAP NTF3 CD72 YIPF1 RTKN UTP14A SLITRK2 FBXO21 NSF FAM174B GALC TMEM156 VASH2 DHRS11 STX18 ARHGEF9 MTCP1 ANKRD55 HYOU1 LDLRAD4 PSMB9 SNRNP70 MED4 VDAC3 GDF11 HNRNPC SYPL2 CDK16 LNPEP SUB1 MB ACOT11 ST8SIA1 CDC6 TXNL4A ZMYND8 KRABD3 ZXDA KLHL5 PTAFR CERK ABLIM2 SNRPG MPRIP STAM NDC80 SELENOM CDKL4 SOCS7 PREX2 NDUFA1 AMD1 SLC25A14 AGPAT3 NUTF2P4 PCDHA11 SRRT GLRX SACK1H ZBTB37 NTRK1 AK4 EVC HIF1A MAGEE2 MICAL3 CHD7 SUPT6H NCDN IFITM3 SLC1A3 PLCB1 SFMBT1 CDC42SE2 CST6 SERPINB1 SMN2 SETD6 SUCLA2 KHK HSPH1 ARVCF STRAP ZDHHC15 SRBD1 GSTK1 RLIM VPS26C FOLH1 DENND2B LMNB1 BCL11B RAPH1 PDZD2 PDSS1 ZCCHC12 ZNF880 PRPF40A TENT4A WDR75 MFSD6L MCF2L2 HCRTR1 STK32C GIN1 PINX1 INCENP TYSND1 BHLHE40 TARS3 PPEF1 RBL2 VBP1 ZNF644 MAF NSDHL RPL5 TAF9B UBA2 PHYH TFAP2C AFMID GPI CHD9 LSM4 SHISA5 RPL18 TECPR1 KCNQ1 HM13 PDXP KDM6A DHRS7 CD109 METTL8 SMG9 SUPV3L1 MRFAP1L1 SLC43A3 NMI NDRG2 CA13 SULT2A1 FBXO31 SNTG2 SPMIP3 B3GALT2 ASAP1 RSRC2 DNMT1 CNTROB PRKX RBM17 MAML2 CCDC8 DDX5 S1PR3 MORF4L1 PPP1R3F KLHL20 NKAIN2 AP3D1 CSE1L DGKK PTBP1 ODF4 ATP8B2 TTBK1 TMX2 TMEM200C BCAP31 NKRF ATXN1 MEDAG RPL27 ARID3C HIGD2B NDFIP2 EXD3 EOLA1 UBE2Q1 RHOH ID2 CCNL1 REEP5 CROCC2 HES5 PRR23D2 CDK13 FAM3A ZBTB35 KXD1 PCBP2 LAGE3 ASPH C6orf62 XRCC2 NUMB CUL4A CASD1 SP6 ITPR3 GNB4 POM121C INPP4B RNF113A INSYN2A PRPF38B YBX1 RPS24 AR POLR1F PAIP2B SLC27A3 SC5D CASC3 KLF6 KHDC4 ITPKA RPL35A MRTFA RNF38 OSTF1 WNT10A ERN1 TMEM97 COX7B CHCHD3 H3C11 HMGB3 RBMXL1 MOSPD2 XKRX UBE2D2 GPR50 FAM133B ENOX2 GAA TOR4A RNPS1 XBP1 MTAP ARHGAP36 EBP ZBTB7B ZNF385D MICU3 ZNF831 FUNDC2 ANKRD13A MTSS1 HLCS SLC27A6 MAOA TCERG1 TBC1D22A SNAPC5 INAVA SPO11 PDCD5 DCAF12L1 KLF12 VANGL2 PDE4B TDRD5 CHSY1 CPSF2 MYL12B SMIM13 NFATC2 FHOD1 SULT2B1 GGT1 FBXO4 MYOM2 MTA3 KLRB1 GRIPAP1 VKORC1L1 ZNF318 RNF115 PDCD2 STK26 HECA RPS5 IL18R1 PDK3 ANO2 KCNA1 DAP3 RPTOR CTLA4 CETN2 RAD51B MID1 ANXA2R EPHB3 U2AF2 ZNF449 BLOC1S4 HMGCL RAE1 HNRNPA3 RCN3 PIM1 PHKA1 TLK1 UCK2 ARHGEF18 COA1 ZC2HC1A CCL20 UBAC2 DLG3 EGR3 PDGFB HIP1R RPS18 MUC22 CAMSAP1 PRDM2 ZNF461 BLOC1S5 TAF1D CPVL PLAT TMEM229A ANO6 TNS1 PRR18 WDR82 PTPN6 BLTP2 DCAF10 WNK3 PRSS36 MSL3 CXorf58 HNRNPF VPS28 SCML1 ZC3H12A ZBTB24 TTF2 USP36 FLAD1 GPC4 PSMD9 FBXO34 DNAAF6 PAX5 OTUD5 DIS3L PRDX4 PPIE NECTIN2 ALG8 YAF2 ZAP70 BCLAF1 BAG3 MSC MALT1 CDCA4 HNRNPM ICMT NFIL3 MAN2A2 NHS RAB26 RBM39 MPZL1 HSP90AA1 LARP1B MRPS27 SFXN2 TNFRSF1B SHE UNC13A DCLK3 RBPMS2 CCDC88A ACO1 PDE4A MNT NR0B1 ZDHHC24 FAM107B MACF1 PRKCH STT3B PUS1 C3 OSBPL2 GPNMB NRK OTX2 HNRNPLL XK SIK3 SLC38A9 APOOL SPTBN1 PAX9 RNFT2 IL22 ATIC FNBP1 C1QBP FIS1 MSN GLCCI1 RHEB QSOX2 PLA2G1B FABP5 SEC61A1 SUGT1 C1orf216 ARL3 H3C12 CD38 AMZ2 EN1 PCDH19 SLC7A10 RUNX2 DLGAP4 MED11 RBPMS FOXO1 SNRNP200 HSPE1 RIOK3 RANBP9 EXOC2 NMRK1 FOSB INPP4A ONECUT3 PIN4 PABPC4 CDH22 POLG2 ACOT9 DNM3 ATG4C CD28 CLDN16 BTN2A2 PRC1 SP8 BORCS8-MEF2B REPS2 MPP2 VPS41 SLC35B2 FRMD1 FOXK1 PRPS2 RPL39 B4GALNT4 PISD KIAA1671 CGAS TNFAIP8 SPTAN1 KCNQ2 PHTF2 BTF3 DARS1 TTYH3 SUPT4H1 RBM47 ADAP1 SNRPA1 ACSL6 PJA1 SEPTIN6 FGD4 FLVCR1 ZNF23 RALGDS RPL13 CHIT1 CHORDC1 TSLIG1 APPBP2 ZNF17 TFDP2 USP27X EHD1 ELP3 NAP1L2 LMF1 ENTR1 S1PR5 ZNF75D SNX9 VOPP1 WNK1 ZNF407 BAZ2A SP1 NPM2 NOP56 PCDHA9 RAB39B LRCH3 IPCEF1 ANGPTL6 ZNF273 SLC40A1 RRAGB PPP1R8 RGS3 CEP170 SBNO2 NINJ2 CPT1A RPS15A DOCK11 KAT5 EMD POLR2A SLC35A2 TMA16 ZNF410 MYO5A YJU2B SMIM10L2A POTEB YAE1 UBE2N FASTKD1 H4C16 NOVA2 TNS3 ZNF41 OSBPL7 GLDN MIOS TNFRSF25 ERICH1 VPS4B PTPRJ TUBB ESYT1 PLAGL1 CPEB3 CCT5 DCP1B AAK1 PDE12 OGA UBALD2 ACTR2 UBE2E3 HNRNPUL2 CBLB KARS1 NTSR1 LAT2 RDH8 SHF IQCB1 GNA14 F13A1 MYO1E AHCTF1 SSUH2 CAMK1 PRCD GRN C12orf75 HDAC6 GLG1 AXIN2 TNFRSF4 NLRC5 P2RY11 VPS13B SLC43A1 CCT7 RBBP7 FBXL16 RRP7A DAB2IP ZFX TSG101 TUBA1C RPL12 CENPI LYPLA1 CSTF1 STRN MTRR RINT1 RPL41 CCNF NUDT21 SCYL3 IL4 LANCL3 CDC16 MEGF6 LGALS3 UXT PDK1 RIOK1 ITPR2 RPSA MPP1 SLC23A2 ACTMAP RMDN3 KLK15 GPR32 PPP1R2B PLEKHG4B PELI2 KLHL25 MTURN SMG8 INPP5B C1QL4 PRKN GPIHBP1 GPRASP1 PCDHGA9 WDR86 ARMC8 CD93 BRCC3 HBEGF NAV2 TM2D3 RALGAPB BORCS5 HSDL2 STK10 ST3GAL5 TOPBP1 FKBP8 PSMD10 SSBP4 TNFSF12 PKN3 CFLAR CLEC2D SPMAP2 SH3BGRL3 SRSF5 CREB3L2 PRKCB SLC35D2 HOXD9 RPL30 JTB PDE9A PABIR3 NGRN MTMR8 ADARB2 PNMA8A RPL37 TCEANC RPN1 GRIN1 MMP25 GK RGCC TMEM45A ZNF469 YWHAE PLEKHF1 VEGFA CDS2 ATF7 VCF2 TNIP1 KCNK4 TSKS ZNF770 PPDPF CNNM4 EEF1AKMT1 ZC4H2 RPS21 SMYD3 TMEM164 THAP10 MTPAP MAGT1 NOLC1 ANGPTL5 PRDM13 IL9R MBNL1 INHBB LRRC75A SH2D2A RGS14 ISM1 LEPR RCHY1 ZDHHC1 OCIAD1 ITGAE TMC6 OLIG2 R3HCC1L CACNA1C RPS4X PTGFR CD99L2 WARS1 STIM2 TMEM163 PRCP RPS6KA3 CBR4 TRAPPC10 TLCD5 VCPIP1 RABGGTB ZMAT1 CRMP1 HERPUD2 ING3 EGLN3 CKMT2 PDIA6 FAM199X SHISAL2A ARF6 RGMA JADE2 NFIA CIAO1 BMAL1 TIAM1 C11orf97 NPM1 SLC37A4 CRYBG1 ARHGEF10 GALNT6 CISD2 OPN1SW ZSCAN12 PGK1 PRDM16 TMEM70 MED12L ZBTB33 KCMF1 DES NR4A3 DPYSL3 ISY1 CDK8 CYP27C1 LPIN2 ZXDB STARD7 PRPS1 AIFM2 BLM NCOA2 MCAM COL5A3 FOXC1 RFC1 GPX7 ZBTB46 GTF2B KDM2B CORO1B ZC3H18 VPS29 BMP8A ZNF484 TIGIT NABP1 RAB3B TSNARE1 USP1 ENPP6 KALRN PRICKLE3 PHF19 NOP16 DLX1 GOLGA3 FAM50A TAFA2 PRKAG2 SLC9A7 HSD17B12 PKIA RANGAP1 BMS1 ANTXRL EVI5L
